Paper: PMC2722667
Gene lists read by software from the paper's tables and supplementary files (Rummagene). Names were converted to human gene symbols, whatever the organism studied; row order is not kept.

Column: 1755-8794-2-44.nxml--Gene
Caption: Of the 22,28**3**  Significantly altered genes in functional categoriesGENEMYH1MYH4NEB0.004DMDLDB3Metabolism/Mitochondria RelatedWARSCAV1CERKA2MMDH10.012MRPL35MRPS18BSLC25A20CPT2MRPS12UCP2MLYCDPPIFADMUCP3ALDH6A1ACSL10.021TSTMT1GLPLRETSATMT1MMT1XGLULMT2AMT1HMT1FMT1ELIPE
Genes (13): COL1A2 COL4A2 COL4A3 DMD FBXO32 GAPDH IGF1 IGFBP5 MSTN MYH1 NEB PVALB TRIM63

Column: 1755-8794-2-44.nxml--Unnamed_0
Genes (32): ANOS1 ATP2B2 ATP2C1 BSG CACNB1 CALM1 CILP COL21A1 COL4A1 COL4A2 COL4A3 ECM2 FKBP1A HMGB1 IGF1 IGFBP5 KCNN3 LAMB2 MATN2 MBNL1 MEF2A MFAP5 MSTN NEO1 PBX1 PDE4DIP PLCB1 PPP3CA PVALB RASA4 SMC3 TRDN

Column: 1755-8794-2-44.nxml--P-Values_1
Genes (34): A2M ACSL1 ADM ALDH6A1 CAV1 CERK CPT2 DMD GLUL LDB3 LIPE LPL MDH1 MLYCD MRPL35 MRPS12 MRPS18B MT1E MT1F MT1G MT1H MT1M MT1X MT2A MYH1 MYH4 NEB PPIF RETSAT SLC25A20 TST UCP2 UCP3 WARS1

Column: 1755-8794-2-44-S1.xls-Sup_Table_1-GENE
Caption: We had hoped that clinical severity [**1**]  Additional file 1Significantly altered genes in CP. List of all features with a significant p-value (< 0.05) using each preprocessing algorithm (MAS5, RMA, GCRMA). Ratio of CP/CTRL is determined using MAS5  Click here for file
Genes (261): A2M ABHD11 ACSL1 ADAM23 ADD3 ADGRF5 ADM AHCYL1 AKAP9 ALDH6A1 ANOS1 APIP APLNR AQP1 ARHGAP12 ARHGDIB ARL6IP5 ASTN2 ATF1 ATP1B4 ATP2B2 ATP2C1 ATP8A1 AZIN1 BAG1 BCAS2 BHLHE41 BPTF BSG CAB39 CACNB1 CACYBP CALM1 CASD1 CAV1 CD93 CDH5 CEBPD CELF2 CEP350 CEP57 CEP63 CERK CETN3 CHRDL1 CILP CKB CLDN5 COL21A1 COL4A1 COL4A2 COL4A3 CPT2 CTSA CYTH1 DCUN1D1 DCUN1D4 DCXR DDX17 DHFR DIPK1A DMD DNAJB4 DUSP10 DYRK2 ECHDC3 ECI2 ECM2 EHBP1L1 EIF5 EIF5B EPHB4 EPM2AIP1 FABP3 FARP2 FAT4 FBXO3 FKBP1A FOXJ3 FUBP1 GATD3 GIMAP5 GLUL GOLGA4 GOLGA8B GOT1 GPX3 GSTO1 GULP1 H3-3B HACL2 HEXIM1 HLF HMGB1 HMGN3 HNRNPA3 HNRNPDL HSPA2 HSPB6 ICAM2 IFI27 IFITM1 IFITM3 IGF1 IGFBP5 ITGAV KCNJ8 KCNN3 KIF1B KRIT1 KRR1 LAMB2 LDB3 LGALS1 LIPE LPIN1 LPL LRRC17 LRRC40 LSM14A MAPK6 MATN2 MBNL1 MDH1 MED14 MEF2A METTL5 MFAP5 MLX MLYCD MPC1 MRPL35 MRPS12 MRPS18B MSTN MT1E MT1F MT1G MT1H MT1M MT1X MT2A MYBPC2 MYH1 MYH4 NEB NEO1 NIBAN1 NKTR NOAZFP NUCB2 NUDT3 NUSAP1 OASL OBSL1 PBX1 PCM1 PCNP PDE4C PDE4DIP PDGFC PDGFRL PDK2 PDLIM7 PDS5B PECAM1 PER3 PFKFB3 PIAS1 PIBF1 PKNOX2 PLCB1 PLCL1 PLEKHF2 PLIN2 PLSCR4 PNISR PNRC2 PPIF PPP1R12A PPP1R2 PPP1R3A PPP3CA PPWD1 PREB PRPF40A PRR16 PSMA3 PSMD11 PTTG1IP PVALB RAD50 RALGAPA1 RASA4 RBBP6 RBFOX2 RBM41 RBM5 RDX REEP5 RETSAT RGS10 RHOBTB1 RHOQ RHOT1 ROCK1 RPL35 RPS27L SDF4 SEPTIN7 SFPQ SLC22A5 SLC25A20 SLC39A14 SLC39A6 SMARCC1 SMC3 SMYD2 SON SRSF5 SS18 ST13 STAG2 STOM STX16 SYNCRIP SYNE2 TCERG1 TCF7L2 TEK TERF1 TESK2 TGM2 TK2 TMSB10 TMT1A TOB1 TPD52 TRAPPC3 TRDN TRIM33 TRIM45 TSPAN3 TST TTC3 UBE2E3 UBE2V2 UCP2 UCP3 UPF3A USP15 USP34 VCPKMT VWF WARS1 WSB1 YIPF6 YPEL5 ZHX3 ZNF280D ZNF91
